Paper: PMC11432010
Gene lists read by software from the paper's tables and supplementary files (Rummagene). Names were converted to human gene symbols, whatever the organism studied; row order is not kept.

Column: ijms-25-09947.nxml-Table_1-Modulators
Genes (36): HMOX1 CP ME1 PHGDH TP53 SLC11A2 CHAC1 SLC39A14 SLC25A28 FBXL5 ATF4 ACSL4 STAT3 SFXN1 HMGCR PHKG2 LPCAT3 ACSL3 ATF3 SLC40A1 PEBP1 GLS2 PCBP1 G6PD HSPA5 MUC1 CARS1 GCLC BACH1 CISD1 DDIT3 HSF1 FADS2 PROM2 SQLE HAMP
